Paper: PMC5746100
Source: Rummagene, which extracts columns of genes from supplementary tables. Genes are given as human symbols even where the study used another organism, and not in the table's order.

Column: oncotarget-08-107685.nxml--Gene_Name; oncotarget-08-107685.nxml--Gene_ID
Caption: genes involved in cell adhesion, extracellular matrix (ECM) and/or tissue remodeling processes (e.g. the SPP**1**)  Most differentially deregulated mRNA and small non-coding RNA transcripts in metastatic (n = 23) vs. non-metastatic sCRC primary tumors (n = 25) vs. non-tumoral colorectal tissues (n = 9)ENSG00000115386ENSG00000172016ENSG00000163735ENSG00000149968ENSG00000118785MI0014209MI0000082ENSG00000106483ENSG00000105664ENSG00000102359ENSG00000163734MI0000077ENSG00000101115ENSG00000088340ENSG00000170323ENSG00000162896MI0001444MI0015825MI0000786*ENSG00000149591ENSG00000133392ENSG00000175084ENSG00000131016ENSG00000196616ENSG00000144820MI0016750ENSG00000130176
Genes (19): TAGLN, SALL4, CXCL5, REG3A, SFRP4, PIGR, CXCL3, AKAP12, DES, MMP3, MYH11, COMP, ADH1B, ADGRG7, SPP1, REG1A, CNN1, FABP4, SRPX2
